Gene lists read by software from the paper's tables and supplementary files (Rummagene). Names were converted to human gene symbols, whatever the organism studied; row order is not kept.

Genes (11): CEBPA DNMT3A IDH1 IDH2 KIT KRAS NPM1 NRAS RUNX1 TET2 WT1
Column: 277_2021_4465_MOESM1_ESM.docx-4-Unnamed_0
Caption: 17; secondary AML, n = 19 patients received study treatments, respectively (Online Resource, Fig. **S1**)  (PDF 1.35 mb)

Paper: PMC8043884
